Source: Rummagene, which extracts columns of genes from supplementary tables. Genes are given as human symbols even where the study used another organism, and not in the table's order.

Genes (5): GBA1, MAPT, RIT2, GAK, SNCA
Column: v1.xml-Table_4-Region

Paper: PMC3354734
